Gene lists read by software from the paper's tables and supplementary files (Rummagene). Names were converted to human gene symbols, whatever the organism studied; row order is not kept.

Genes (13): CTNNB1, TP53, APC, KRAS, BRAF, TSC1, NTRK2, NOTCH3, NTRK3, FBXW7, ATM, NT5C2, ARID1A
Column: CAS-113-170-s004.xlsx-Supplemental_Table_S5-Unnamed_1
Caption: Table S5  Click here for additional data file

Genes (14): ZNRF3, CCND1, TDO2, ACTB, GAPDH, LEF1, IDO1, RNF43, CD44, LGR5, ASCL2, CD274, IL1B, MYC
Column: CAS-113-170-s015.xlsx-Table_S6-Table_S7
Caption: Table S7  Click here for additional data file

Paper: PMC8748246
